Paper: PMC9763306
Source: Rummagene, which extracts columns of genes from supplementary tables. Genes are given as human symbols even where the study used another organism, and not in the table's order.

Column: fmed-09-1067082.pdf-2-Cytokines
Genes (7): CCL2 IL6 EGF IL4 VEGFA IL2 IL10
